Gene lists read by software from the paper's tables and supplementary files (Rummagene). Names were converted to human gene symbols, whatever the organism studied; row order is not kept.

Genes (7): ZRSR2, BCOR, U2AF1, STAG2, ASXL1, SRSF2, SF3B1
Column: 44313_2024_Article_44.nxml-Table_4-Gene

Genes (24): PHF6, RAD21, MPL, SRSF2, SETBP1, RARA, STAG2, RUNX1, U2AF1, TERT, TP53, NPM1, KRAS, MECOM, NRAS, KIT, SF3B1, MYD88, TET2, ZRSR2, PTPN11, WT1, NF1, KMT2A
Column: 44313_2024_44_MOESM2_ESM.docx-0-Gene_list

Genes (24): GATA1, BRAF, CBL, ABL1, ASXL1, CEBPA, KIT, KDM6A, DDX41, ANKRD26, IDH2, GATA2, DNMT3A, EZH2, CSF3R, CALR, JAK3, IDH1, FLT3, BCR, ETV6, JAK2, EPOR, CXCR4
Column: 44313_2024_44_MOESM2_ESM.docx-0-Gene_list_2

Genes (23): SETBP1, SRSF2, NRAS, KRAS, PTPN11, SF3B1, RAD21, PDGFRB, ZRSR2, PDGFRA, RUNX1, TERT, NPM1, MPL, NF1, MECOM, U2AF1, MYD88, TP53, SMC1A, TET2, SMC3, STAG2
Column: 44313_2024_44_MOESM2_ESM.docx-0-Gene_list_3; 44313_2024_44_MOESM2_ESM.docx-0-Gene_list_4

Genes (24): CDKN2A, CSF1R, BRAF, FLT3, BCOR, IDH2, JAK3, GATA1, GATA2, DNMT3A, DDX41, EZH2, ABL1, CALR, CBL, CSF3R, JAK2, ANKRD26, FBXW7, ASXL1, CXCR4, ETV6, IDH1, CEBPA
Column: 44313_2024_44_MOESM2_ESM.docx-0-Acute_myeloid_leukemia

Paper: PMC11655781
